Paper: PMC3795516
Source: Rummagene, which extracts columns of genes from supplementary tables. Genes are given as human symbols even where the study used another organism, and not in the table's order.

Column: v1.xml-TABLE_1-Mediator
Genes (12): CALCA, CCL2, CCL5, IL10, IL13, IL17A, IL2, IL3, IL4, IL5, IL6, IL9
